Paper: PMC12346021
Gene lists read by software from the paper's tables and supplementary files (Rummagene). Names were converted to human gene symbols, whatever the organism studied; row order is not kept.

Column: mmc1.docx-3-Component
Genes (6): C7, C5, C2, C6, C4A, C3
